Paper: PMC9822106 (part 178 of 178)
Source: Rummagene, which extracts columns of genes from supplementary tables. Genes are given as human symbols even where the study used another organism, and not in the table's order.

Column: pcbi.1010761.s009.xlsx-Fib_GEMs-V6389
Genes (12): ACTL8, CEACAM4, BFSP2, NIBAN3, PAX5, TMPRSS11B, MUC16, IL22, SPTSSB, PLA2G7, CLEC4G, STATH

Column: pcbi.1010761.s009.xlsx-Fib_GEMs-V6390
Genes (13): IGLL5, CD22, CARMIL2, CHIT1, ESR2, CEACAM5, SIGLEC14, AGR3, LILRA4, UPK1B, ZNF831, KLK11, RAB39B

Column: pcbi.1010761.s009.xlsx-Fib_GEMs-V6391
Genes (11): C12orf42, GPR55, OPRM1, CD1A, IL26, GPAT3, VSIG4, HDC, XCL1, DPEP2, TOGARAM2

Column: pcbi.1010761.s009.xlsx-Fib_GEMs-V6392
Genes (10): DRC2, CLNK, FAM3D, CD1A, PRSS57, CCR6, CHIT1, SPMIP8, MS4A2, TIPE2

Column: pcbi.1010761.s009.xlsx-Fib_GEMs-V6394
Genes (13): ZC3H12D, VSIG1, GSTA1, CD1A, MUC16, CD28, OLR1, LGR6, FPR3, CLNK, CD300LB, SIRPG, DRC2

Column: pcbi.1010761.s009.xlsx-Fib_GEMs-V6395
Genes (10): OLR1, TNFRSF17, LILRA4, CLNK, BCAS1, ESR2, CD300LB, CCR5, CXCR5, BPIFB1

Column: pcbi.1010761.s009.xlsx-Fib_GEMs-V6396
Genes (10): MBOAT1, DLEU7, TMPRSS11A, NCR3, HCAR3, CNR2, CLEC4C, IL26, OLR1, GPA33

Column: pcbi.1010761.s009.xlsx-Fib_GEMs-V6397
Genes (11): PPIAL4G, STAP1, OTOA, KIF19, CHIT1, CPA3, LTA, CR2, SCEL, NAP1L2, ENPP5

Column: pcbi.1010761.s009.xlsx-Fib_GEMs-V6398
Genes (11): HASPIN, C10orf95, LRRC26, MYO7A, FAM3D, TPSB2, SLAMF9, TNFRSF17, MUC16, TBX21, RHEX

Column: pcbi.1010761.s009.xlsx-Fib_GEMs-V6399
Genes (10): FPR3, TNFRSF17, AGR3, CD300LF, CCR5, ANKRD55, LAX1, SNX22, TNFSF8, C10orf95

Column: pcbi.1010761.s009.xlsx-Fib_GEMs-V6400
Genes (12): CARD11, CLCA4, COL19A1, ACTL8, GPA33, CPA3, CLEC4G, PTPRO, BICDL1, SHD, CD177, ZNF831

Column: pcbi.1010761.s009.xlsx-Fib_GEMs-V6401
Genes (9): SERPINB13, CR2, CRTAM, CLCA4, CCR4, CLEC4G, SIGLEC5, SCGB1A1, VSIG1

Column: pcbi.1010761.s009.xlsx-Fib_GEMs-V6402
Genes (10): SDR16C5, TESPA1, TFEC, SIGLEC1, CD300LF, LAIR2, GPR55, GPR18, CD101, S100Z

Column: pcbi.1010761.s009.xlsx-Fib_GEMs-V6403
Genes (11): MZB1, TPSAB1, CD209, TMC5, LILRB1, FAM3D, NCCRP1, TMPRSS11B, MS4A2, ZNF831, IL12RB2

Column: pcbi.1010761.s009.xlsx-Fib_GEMs-V6404
Genes (10): CD1E, SBK1, SLC6A14, PI16, ERP27, CLNK, RLN2, TOGARAM2, TFEC, TXK

Column: pcbi.1010761.s009.xlsx-Fib_GEMs-V6405
Genes (9): GFI1, CD1E, FCRL3, TMPRSS11B, SSTR3, KCNK12, OSM, OVOL1, TNFRSF17

Column: pcbi.1010761.s009.xlsx-Fib_GEMs-V6406
Genes (10): KRT4, CD209, MYO7A, MSR1, RAB39B, KRT1, CHST13, SHD, SIRPB2, TOGARAM2

Column: pcbi.1010761.s009.xlsx-Fib_GEMs-V6407
Genes (15): SIDT1, GFI1, SOWAHD, CLCA4, MYO7A, CHST13, RLN2, FAM3D, CLNK, LY9, OTOA, LILRB1, HAMP, LILRB2, TNNT3

Column: pcbi.1010761.s009.xlsx-Fib_GEMs-V6408
Genes (12): PKHD1L1, CRTAM, GPA33, TNFRSF17, IL1A, CEACAM6, STATH, TAL1, ZC3H12D, ANKRD22, CD200R1, CELA1

Column: pcbi.1010761.s009.xlsx-Fib_GEMs-V6409
Genes (10): STATH, SPINK2, DLEU7, WDFY4, ESR2, FOLR2, DNAAF1, MS4A2, IRF5, CEACAM21

Column: pcbi.1010761.s009.xlsx-Fib_GEMs-V6410
Genes (11): IL26, LGALS9B, OTOA, AZGP1, SLC6A14, XCL1, HDC, NOXA1, LAIR2, SSTR3, TMC5

Column: pcbi.1010761.s009.xlsx-Fib_GEMs-V6411
Genes (9): CHST13, MYB, RAB39B, INSL3, HDC, CEACAM5, LILRA4, BFSP2, SDR16C5

Column: pcbi.1010761.s009.xlsx-Fib_GEMs-V6412
Genes (9): LAX1, MSR1, ZC3H12D, KRT4, HDC, CIMIP2B, MSLN, SIGLEC14, P2RY13

Column: pcbi.1010761.s009.xlsx-Fib_GEMs-V6414
Genes (14): AOC1, GABRP, C10orf95, KRT4, SIGLEC14, STAP1, GPR55, GPA33, PKHD1L1, TPSAB1, CXorf65, PDE6G, SOWAHD, TBX21

Column: pcbi.1010761.s009.xlsx-Fib_GEMs-V6416
Genes (12): AGR3, HDC, IRF5, TNFRSF17, SIGLEC5, JAKMIP1, CABP4, CEACAM4, P2RY10, DLEU7, MSLN, P2RY8

Column: pcbi.1010761.s009.xlsx-Fib_GEMs-V6418
Genes (10): LILRB1, KRT4, PTPRO, CATSPERG, SGSM1, VSIG1, CD300LB, CLCA4, B3GNT7, OTOA

Column: pcbi.1010761.s009.xlsx-Fib_GEMs-V6419
Genes (10): ARL11, CD1A, FCGR2B, CD244, NIBAN3, FOXP3, COLGALT2, DLEU7, SIGLEC1, CHIT1

Column: pcbi.1010761.s009.xlsx-Fib_GEMs-V6421
Genes (13): SLC6A14, PLD4, CLEC4G, ATP8B4, P2RX1, IL12RB2, CEACAM4, SLC14A1, CD200R1, CARD11, KRT23, IRF4, TNFSF8

Column: pcbi.1010761.s009.xlsx-Fib_GEMs-V6422
Genes (12): LRRC26, GIPR, NME8, CD1A, AGR3, CLEC4G, IGLL5, TFEC, ALDH3A1, KRT4, IL26, TASL

Column: pcbi.1010761.s009.xlsx-Fib_GEMs-V6423
Genes (12): CD1E, CIMIP2B, GSTA1, LAIR2, ELAPOR1, TAFA2, CRTAM, PPP1R16B, TNFSF8, MYO7A, PPIAL4G, TTN

Column: pcbi.1010761.s009.xlsx-Fib_GEMs-V6424
Genes (11): EPHA1, PLCH2, PKHD1L1, CXorf65, SIGLEC1, MUC16, GIPR, CPA3, CCR5, RAB39B, GPR160

Column: pcbi.1010761.s009.xlsx-Fib_GEMs-V6425
Genes (11): IL26, NIBAN3, SPINK2, UTF1, CIMIP2B, CPA3, PLCH2, COL19A1, LILRA4, ENO3, SAP25

Column: pcbi.1010761.s009.xlsx-Fib_GEMs-V6426
Genes (11): HAMP, COLGALT2, BFSP2, CD1A, A2ML1, PIP5K1B, LRRC26, CARD11, PLCH2, RAB39B, SLAIN1

Column: pcbi.1010761.s009.xlsx-Fib_GEMs-V6427
Genes (12): SDR16C5, OLR1, SDS, MB, NRROS, SHISAL2A, FXYD2, IGLL5, KRT4, IL17A, CIMIP2B, PLCH2

Column: pcbi.1010761.s009.xlsx-Fib_GEMs-V6428
Genes (11): CELA1, BCL2L14, MB, ADGRF1, PLCH2, BTK, TPSB2, CIMIP2B, SNAI3, CD1C, MSLN

Column: pcbi.1010761.s009.xlsx-Fib_GEMs-V6429
Genes (10): FCGR2B, FXYD2, PLCH2, CARD11, LGR6, FOLR2, BFSP2, SLC6A14, KCNK12, DENND1C

Column: pcbi.1010761.s009.xlsx-Fib_GEMs-V6430
Genes (12): PLCH2, IL26, IL17RB, CRTAM, NLRP2, CD209, AGR3, IGLL5, ESR2, P2RX1, LGR6, KRT23

Column: pcbi.1010761.s009.xlsx-Fib_GEMs-V6431
Genes (10): TSPOAP1, BFSP2, GFI1, UTF1, TASL, MUC16, CXorf65, PLCH2, MB, TNNT3

Column: pcbi.1010761.s009.xlsx-Fib_GEMs-V6432
Genes (13): FGD2, AOC1, KRT4, TGM1, SLAMF9, SIGLEC1, MUC16, PLCH2, TLR10, GKAP1, TESPA1, SDS, CD209

Column: pcbi.1010761.s009.xlsx-Fib_GEMs-V6433
Genes (11): AOC1, SLC6A14, ERP27, PLCH2, CEACAM5, TMC5, CD209, SIGLEC5, TMPRSS2, GPR160, CATSPERG

Column: pcbi.1010761.s009.xlsx-Fib_GEMs-V6434
Genes (13): SPINK2, FFAR2, VAV1, IL26, ARL11, GPA33, PLCH2, TAGAP, SIDT1, LMOD3, TNFSF8, HDC, CD80

Column: pcbi.1010761.s009.xlsx-Fib_GEMs-V6436
Genes (12): PLCH2, DENND1C, AOC1, SPIB, HDC, BCAS1, UTF1, SIGLEC5, PGLYRP2, SNX20, PTPRO, TFEC

Column: pcbi.1010761.s009.xlsx-Fib_GEMs-V6438
Genes (11): MBOAT1, PLCH2, TNFRSF17, CELA1, TIPE2, CLCA4, TNFSF8, CTSG, PKHD1L1, IL12RB2, GSTA1

Column: pcbi.1010761.s009.xlsx-Fib_GEMs-V6439
Genes (11): LAIR2, XCL1, NME8, WBP2NL, KRT23, IL12RB2, PLCH2, SIDT1, TMPRSS2, SIGLEC1, P2RY14

Column: pcbi.1010761.s009.xlsx-Fib_GEMs-V6440
Genes (12): PLCH2, CD1A, IGLL5, HDC, BCL2L14, LILRA4, C10orf95, PLAAT2, TLR7, GPR34, CHIT1, SIGLEC14

Column: pcbi.1010761.s009.xlsx-Fib_GEMs-V6441
Genes (12): NCCRP1, DNAAF1, TRPM2, UPK1B, RAB39B, TPSB2, TRIM58, IL26, MYB, PLCH2, CARNS1, NIBAN3

Column: pcbi.1010761.s009.xlsx-Fib_GEMs-V6442
Genes (9): BCL2L14, HDC, PAX5, TNFSF8, CD209, TPSB2, CLNK, PLCH2, KMO

Column: pcbi.1010761.s009.xlsx-Fib_GEMs-V6443
Genes (8): PLCH2, AOC1, TRIM58, BCAS1, TESPA1, CD101, OTOA, GFI1

Column: pcbi.1010761.s009.xlsx-Fib_GEMs-V6444
Genes (11): DPEP2, PLCH2, CD209, SIDT1, SIGLEC1, COLGALT2, IL12RB2, FPR2, WBP2NL, RAB39B, UTF1

Column: pcbi.1010761.s009.xlsx-Fib_GEMs-V6445
Genes (9): GPR141, FCGBP, GABRP, SIGLEC1, CRTAM, PLCH2, CEACAM5, ABCD2, FCER1A

Column: pcbi.1010761.s009.xlsx-Fib_GEMs-V6446
Genes (9): PLCH2, OLR1, CD79A, NME8, A2ML1, CPA3, CHIT1, ESR2, EPHA1

Column: pcbi.1010761.s009.xlsx-Fib_GEMs-V6447
Genes (10): CXorf65, IL22, C10orf95, PLCH2, P2RX5, DNAAF1, CLNK, HAMP, KIF19, CD244

Column: pcbi.1010761.s009.xlsx-Fib_GEMs-V6448
Genes (10): PLCH2, CCL22, IL12RB2, MUC16, KCNK12, CLNK, ZNF831, TNFSF8, CRTAM, SNAI3

Column: pcbi.1010761.s009.xlsx-Fib_GEMs-V6450
Genes (9): PLCH2, GIPR, TPSAB1, KRT4, FXYD2, NME8, LGR6, CEACAM4, FFAR2

Column: pcbi.1010761.s009.xlsx-Fib_GEMs-V6451
Genes (10): SPINK2, NLRP2, CD1A, PLCH2, IL1A, AGR3, LRRC26, MSLN, GIPR, EPHA1

Column: pcbi.1010761.s009.xlsx-Fib_GEMs-V6452
Genes (11): NELL2, TPSB2, TLR10, SNX20, SLC6A14, IL1A, GPR55, OLR1, TNFRSF17, PLCH2, NLRP2

Column: pcbi.1010761.s009.xlsx-Fib_GEMs-V6453
Genes (11): PLCH2, MB, TTC22, TNFRSF17, A2ML1, CD1E, RAB39B, WDFY4, PKHD1L1, DHRS9, CD209

Column: pcbi.1010761.s009.xlsx-Fib_GEMs-V6454
Genes (10): TPSB2, AOC1, CD1A, FOLR2, PLCH2, LILRA4, MUC16, KCNK12, IL12RB2, TTC22

Column: pcbi.1010761.s009.xlsx-Fib_GEMs-V6455
Genes (9): FPR3, WDFY4, ERP27, SPINK2, PLCH2, UTF1, TTC22, ARL11, LPAR5

Column: pcbi.1010761.s009.xlsx-Fib_GEMs-V6456
Genes (9): GPR141, SPINK2, SDS, PLCH2, SIGLEC14, CXorf65, CLEC5A, DNASE1L3, PKHD1L1

Column: pcbi.1010761.s009.xlsx-Fib_GEMs-V6457
Genes (9): PTPRO, FFAR2, CELA1, LILRA4, LPAR5, GPR55, PLCH2, IL12RB2, WDFY4

Column: pcbi.1010761.s009.xlsx-Fib_GEMs-V6458
Genes (9): RAB39B, PLCH2, SNAI3, GPR141, GPR34, LPAR5, SPINK2, NLRP2, LAIR2

Column: pcbi.1010761.s009.xlsx-Fib_GEMs-V6460
Genes (10): GIPR, SIGLEC5, P2RX5, SNAI3, PLCH2, LILRA4, CELA1, SIDT1, BCAS1, IL12RB2

Column: pcbi.1010761.s009.xlsx-Fib_GEMs-V6461
Genes (10): TNNT3, AOC1, IL1A, KCNK12, VSIG1, PIP5K1B, KRT4, BICDL1, PLCH2, KRT23

Column: pcbi.1010761.s009.xlsx-Fib_GEMs-V6463
Genes (9): IL12RB2, TLR10, DPEP2, KIF19, KRT4, PLCH2, LAIR2, SDS, NELL2

Column: pcbi.1010761.s009.xlsx-Fib_GEMs-V6464
Genes (11): TLR10, PLCH2, HDC, AOC1, SDS, TPSB2, GPR55, NME8, GSTA1, FFAR2, CELA1

Column: pcbi.1010761.s009.xlsx-Fib_GEMs-V6466
Genes (9): CD1A, TPSB2, MB, PIP5K1B, PLD4, CELA1, VSIG1, CLEC5A, PLCH2

Column: pcbi.1010761.s009.xlsx-Fib_GEMs-V6468
Genes (7): TPSB2, PLCH2, CLEC5A, LILRA4, AOC1, TLR10, GIPR
